Paper: PMC10251597
Gene lists read by software from the paper's tables and supplementary files (Rummagene). Names were converted to human gene symbols, whatever the organism studied; row order is not kept.

Column: 12885_2023_11007_MOESM1_ESM.docx-0-Gene; 12885_2023_11007_MOESM1_ESM.docx-1-Gene; 12885_2023_11007_MOESM1_ESM.docx-3-gene; 12885_2023_11007_MOESM1_ESM.docx-4-Gene; 12885_2023_11007_MOESM1_ESM.docx-6-Gene
Caption: genes showed low expression in certain tumors of kidney, thyroid, and testis cancer. Table **S1**  Supplementary Material 1
Genes (9): HECW1 ITCH WWP1 SMURF1 NEDD4L HECW2 SMURF2 WWP2 RPF1
